Paper: PMC5860198
Source: Rummagene, which extracts columns of genes from supplementary tables. Genes are given as human symbols even where the study used another organism, and not in the table's order.

Column: btx515.nxml--Protein
Caption: the RSexp-rich regions and including the GSM (purple in Fig. 2B). The performance analysis (**Table 1**)  DFS performance for p53 and CPD80 proteinsp53SODAT-IIIAATKRASTTRALBTBGAAC1IL13TPMT<CPD80>b<p53 + CPD80>c
Genes (8): SOD1, KRAS, ALB, SERPINA1, TPMT, TTR, IL13, SERPINA7
